Gene lists read by software from the paper's tables and supplementary files (Rummagene). Names were converted to human gene symbols, whatever the organism studied; row order is not kept.

Genes (6): CD24, ALDH1A1, ITGB1, ALCAM, PROM1, CD44
Column: ol-14-06-7653.nxml--Marker
Caption: The identification of CRC-CSCs is based on a set of CSC-associated protein markers (**Table II**)  Markers of colorectal cancer stem cellsCD133CD44CD166ALDH1CD29CD24ESA

Paper: PMC5727596
